Paper: PMC6435518 (part 2 of 2)
Source: Rummagene, which extracts columns of genes from supplementary tables. Genes are given as human symbols even where the study used another organism, and not in the table's order.

Column: Table_6.XLSX-Oxidative_damage-Gene_Symbol
Genes (2123): ZNF24 CCL2 FN3K IGF1R MCM5 IFNG VEGFB MPP2 ACO1 ADAM10 WARS1 PSEN1 TDO2 ACSL1 ETFA JAK2 IGFBP3 MTHFD2 FSHR DPEP3 THBS2 CD47 ABCB1 FEV FH HIF1A MDH1 ERCC8 POPDC1 CDCA8 CXCL12 CNR1 DDIT3 SPR PSMD9 MIF KNTC1 CALCA TXNIP GSN PRKAR2A DAXX ADIPOR2 ATRN GCLC SERPINF1 HGD POLG LCAT KCNA4 KRT14 CRTC1 NRCAM SDC3 CRK IDH2 ATG4B EGLN3 TGFBI SDC2 WNK1 COQ10A PSG5 PCSK1 NEIL1 RLN2 NDUFA13 EDNRB MMP9 SRGN BABAM2 MMP7 XRCC6 HDAC2 TIMM44 DAP ABCG2 TNFSF12 ADCYAP1 STK38 MTNR1B ATM HRK EGF PRDX1 CFD GAB2 SIRT1 NRK CDKN1A IVNS1ABP VDR REG1A ATP2A3 DTL NFATC1 UBIAD1 NRF1 MMP3 GIP JUND ID2 GZMB CKMT1A HADH RIPK3 KHDRBS1 PANK1 PRKCZ FOXP3 PLAU ADA NUDT6 GHRL TRPM3 GIPR NAPG SLC9A3 AGER DLL1 PRMT1 CD2 ENPP1 ACADS CDC42 GNAS VCP POLE RAP1A SELENOP SGCG IAPP MT-ND6 HMBS TF CRHR2 TAB1 PPIL1 OPRK1 ADORA2A ACP5 KCNJ2 GCH1 NAA15 SIRT5 RPS27A TNPO1 MEFV ITGA5 THBS1 SREBF2 TERF2 TBXAS1 NR0B1 HSPB1 BIK RBMS1 ABCB6 SELE NPM1 GPX2 SOD2 DCAF7 RAPGEF3 ELK1 RARA TEAD1 ADAM12 MT-CYB LGALS3 SLC16A1 KDR PFDN1 PFKFB1 MBTPS1 TRAF2 SCP2 CEBPD NOG HSPA1B SGPL1 ALOX12 GHSR EDA GOLGA6A NEU1 SNCA SLC7A1 CRTC2 FAS OLR1 RAB7A BGLAP BCL2L11 TRPV6 GABRE CNN1 ATP1A1 C5AR1 MRS2 PABPC1 FBXL20 TSC1 HDAC9 AKR1A1 COL4A5 HOXD13 GPLD1 UCN2 MBNL1 CNR2 CASD1 CLCN3 PTPRF ERP44 MYL6B ANKRD1 CSF2 CD34 TNNI3 CYBB PLAUR S1PR2 NLRP3 GPX4 PER2 SREBF1 AGPAT1 DAB2IP SLC27A1 CYP19A1 OCLN PDGFA ASAP1 AOC2 MST1 GOPC S100A10 ADAMTS13 VEZF1 EIF2AK2 FAM162A AKT1 EGLN2 SELL AIMP1 RND3 NOTCH1 CDKN2A KLK3 PXT1 ACOT7 CACNA1B UNC45B TNNC1 SUCLG1 DEFA5 CYP4A11 KAT2B MAPK12 TSC2 GSR GPRC5C MBL2 DNASE1 FLT3 CUZD1 COX7A2L NDUFA2 GLRX BCR PLN ATP5PO DUSP5 SAT1 DNM1L SPATA1 SORD NT5E ID1 ROCK1 TBX20 C4BPA F2 SDHB ATP5MC2 BGN OGG1 PSMB8 MAP3K1 HABP2 CFP GEM STAT3 TLE5 PROK2 HK2 ARHGEF12 ATP1A3 SLC22A5 DYSF PCNA NEDD4L CCL21 SLC18A3 HLA-A GLI2 SOCS3 NTRK1 TBC1D4 SLC3A1 GREM1 SLC25A14 CASP1 FGF3 ATP5PF HAX1 SDC1 AHSA1 NDUFS1 ABCA2 GEMIN7 TNS1 ERAL1 HSPD1 FILIP1L TGFB1 KCNE1 DPPA3 CAP1 MYBBP1A ATF2 ICAM1 KCNMA1 ITK CALR ATRX TYRP1 SELPLG MIA3 HNRNPU RBPJ FGF6 CYP2E1 GRB10 RACK1 PIM3 KCNJ1 MAPT EGLN1 FXYD1 KCNA5 APLNR PLCB4 PPARA STAT1 MSH2 ATP6V1B1 HSPA9 MT-CO1 IDH3B ELL NUP214 GADD45A EBNA1BP2 THY1 CNTF OSER1 MECP2 TNFRSF1A SHC2 PTPN11 ABI2 EPAS1 NFKB1 ABCC8 SLC31A1 DGCR2 ERC2 ATP6AP2 ADORA3 MAPK4 MAT2A EIF4E OPA1 CTTN TBXA2R HPS1 IL7 NUDT1 DDHD2 WDR26 APLN NCF4 ADIPOR1 CD33 FKBP11 FKBP1A GCLM SFRP2 RAB14 DIABLO TIGAR PPARGC1A SUMO1 BID HADHB ADAM17 HMOX1 SHC4 MTAP SH3YL1 CD40 ALDH9A1 ITGB1 ZHX2 CD74 RCAN1 SMPD1 HLA-G RAB24 CLEC11A HRC PDLIM1 SDHA CAV1 GSK3B GTF3A GPX1 DLD NLRP1 GPI PDIK1L MYBPC3 FBXO32 REL SLC8A1 ABCB8 S1PR3 LPA TNFRSF14 CDH5 PF4 RAB10 SELENOW CHRNA9 LDLR PPP2R3B CYP21A2 YY1 SMAD4 BIRC5 FGFR3 CX3CL1 MT-CO3 CITED2 SMN2 SLC25A27 CSRP3 DNASE1L3 KIR3DL1 NOTCH4 HEXA ULK1 TAC4 BMP4 MMP1 CASP3 DUOX1 CD55 NTRK3 EEF1A2 RAF1 PPIA NUCLEOLIN FRZB CPT2 CASP8 CD8A SPHK2 XIAP ABCC3 ISL1 TYMP KAT5 USP8 GAMT CCND1 FGF10 PDGFRB UBE2I PSG1 ADCY10 CEACAM6 ADM IL5 DNM3 CANX NOX5 USP15 HMOX2 GSTK1 FKBP4 TFEB TM7SF2 TJP1 NR2F2 IREB2 BIRC3 TRDN SDCBP2 HSPB8 MDM2 CAMK2N1 HSD11B1 H2BC12L GPT TOP1 ELANE CDKN2B GNB1 ABL2 HP TBXT MAP2K6 YAP1 ACTN2 BCL2L1 GUCY1B1 ATP5F1A ECE1 LGALS4 PRKAA1 GEN1 FGF8 SYK UQCRC1 RCAN2 HSPB3 EDN2 RETN HSD17B11 PRMT3 HMGN4 CXCL16 MPHOSPH6 PDCD4 FFAR1 CRMP1 BCKDHB GSX1 VLDLR TMEM47 CD46 ABCA1 CETP GSTM2 EP300 SIRT4 HPX NTRK2 FKBP1B MAPK1 H2AX MYH7 PPP1CA SLC38A1 TKT COL6A1 PGD IL18RAP SERPINA1 POSTN SMAD7 ATG7 MMP8 PEPD CTRL FKBP8 NGF INSM1 JUP TFRC DLG4 CD44 FIS1 KITLG MAP2K4 PPP3R1 GATA4 POMGNT2 MAPK14 CASP2 PFKM NAGLU OPRM1 NPAS2 CUL3 WASF1 KEAP1 CELF2 CREB1 MED19 ESM1 GALR1 NKX2-5 IL12A SCN1B DNMT1 GATA2 SIRT3 OGA CHEK1 WAS PTF1A SLC45A2 ZNF318 NR1H2 PRKCA TXN CD36 LONP1 FGF2 CYP2D6 ECHS1 CREBBP PNPLA2 ATF4 MC4R PTK2B GNAO1 NFAT5 HSP90AB1 TUBA4A COMT CACNA1C NPPB PGAM1 SLC17A5 SMAD3 PARP6 ESR1 POU2F1 MLKL RHOA APC TNFRSF1B UQCR11 TMSB4X MSTN ACTG2 PYGM VIM KRAS CD80 ADCY7 TBX21 AKR1C1 HAVCR1 UCP3 KCNH3 RB1CC1 SIRT6 EDNRA BNIP3 KRIT1 TNFRSF11B BCLAF1 TGFB2 ARC SEC62 PINK1 KLF15 POU5F1 ATF1 FGF1 MUC5B MTRR COQ9 SLC25A20 CAMK2N2 DAPK3 MSR1 CTF1 PARK7 CXCL8 PDE3B ERAP1 LRRC4B USP7 PRNP MAPK8 CD68 PTGIS NR1D2 EDN3 VHL MAL ETV3 TYMS MT1A CD9 ENDOG NPC1L1 EIF5A ANGPT2 CXCL10 MLXIPL XPO1 TIMP3 MAP2K1 OPRD1 KCND2 TRB KCNJ14 PDE1A PRDX3 PRKAB2 CHEK2 HGF TYR PLTP MAOA MAPK10 VEGFA SFRP1 RYR2 GSS GSTP1 FTO MSRB3 GPD1L BNIP1 MYBPC2 NOX4 TLR2 WWTR1 ASNS LPL COX8A KRR1 PLCG1 S100A1 TRAF3IP2 AGT RHOD PROS1 CHUK NRP1 SCN10A LDHA TIMM23 SOX2 PLEKHN1 UVRAG RYR1 CTNNBL1 NDUFA1 PRPF6 AKR1C4 LHX1 GNAL SESN1 EBP RNF19A PSMD10 FTL SERPINF2 CS EIF2AK3 ODC1 PTH1R VKORC1 DUOX2 GTF2A1 GDF15 S1PR1 CDKN1B IPPK PTGS2 FN1 SERPINE1 ANPEP CFAP410 SLC25A1 MINK1 RIPK1 PPP5C HSPA8 TEC LEFTY2 MEF2C BDKRB2 HTR2B MX2 AKAP12 LPP HFE RPS6KB1 FOSL1 COL11A2 SMN1 CNOT12 EPX JUN SLC22A3 LRRN3 FHL2 IL18 ABCC9 RENBP LRRK2 TANK AR TSHB MCTS1 FMN1 MAP2K3 RNF123 CPT1A OCA2 ADORA2B GHRH PTPRU RAC1 MMRN1 PON2 CASR PMAIP1 MTHFD1 KNG1 GPR132 HDAC4 MSC PPIF PIK3CG SNU13 IL10 GSTA1 RPS6KA1 EXOG ESRRA NOS2 TNFRSF25 EPOR BHLHE22 NQO1 ANK2 PPARGC1B MYOM2 GABPA APLP2 ACHE PDPK1 TRIB3 FANCG MYB THBS4 ATP5PD GJC1 CYSLTR2 PLA2G4A PARP1 S100B SLPI MMP13 IRF7 PMP22 PRKAG1 THRSP FOXJ2 ANG MYH6 ETV5 RPL13A STC1 LAMP1 APOE TCL1A RAB27A H6PD NDUFS2 PREB PGF PMEL SCARA3 FASN APEX1 CXCL9 GLRX2 CAMK2B NOS1 ELAVL1 GABARAPL1 AOC3 KL CCL5 ESR2 DFFB GRK2 BAD AK2 ZFPM2 TFAP2A DMRT1 ADRA1D HLA-B PAX3 RAG2 MTTP IQGAP1 PPP1R3C SLC4A1 SLC5A1 VCL NEUROD1 PTK2 GABARAPL2 GFAP ABRAXAS2 PDHX ARHGEF2 IGFBP4 SETD2 UQCRH TUFM BRCA1 BSND CD14 POMGNT1 PRKD1 SAGE1 CCL3 PDHB KIT SALL1 GAB1 MSRB1 ACP3 TLR3 IFNGR2 USP2 ACR PTH NNT PPIB KCTD11 PRKCQ KLF4 RPN2 PIK3R4 GHRHR COL1A2 SNRPN SLC25A4 F2RL1 PTHLH PPID FST SMAD1 SLC24A3 GCNT2 CSF3 TPPP CD151 PDGFRA NPR1 EPHX2 MADCAM1 MLC1 KCNMB1 PON3 TOP2A SP1 SECISBP2 NEDD9 HTRA2 CASP9 PHB2 SNRPE ADRB3 UCP2 CACNA1S FXN MYH2 MYL3 MED12 RBM20 PRKCB P4HA1 TNR ABL1 KLF11 ATG5 HCAR2 FKBP5 SKP1 NECTIN1 RORC PARG CDCP1 EPO POLB UPF1 VCAM1 TERT PNKD DDAH1 MYLK3 OAT ACE2 IMPACT CFLAR UTP25 CYP2J2 TNFRSF12A RGN G6PD CYBA ICAM3 FBXW10 NDUFS4 FGF20 PRDX2 AGTR2 PAPPA GCA CHRFAM7A LY6E IDO1 HBG2 THRB INA SLC8B1 EIF4EBP1 IL33R ITLN1 GSTT1 ACADVL CMKLR1 RHEB RAPGEF5 ETNK1 PKN1 NRG1 RUNX3 ABCB10 COL18A1 EME1 KLF5 PSEN2 IFI44 GFPT1 CTSB FMO1 NOTCH2 IDE PDGFB NPR3 DPP4 KCND3 CASP10 SNAI1 ISG20 KRT9 PTGDR CSH1 PSME1 TRPC3 POMC MTOR GRB2 CISD1 CPT1B NFKB2 HBB HTT LMNA CXCL5 SCN3A LIPC SLC2A2 SH2D1A LIFR SLC2A1 THAP5 KCNQ1 KCNC1 CD5L CAPN10 SCYL3 NCOA3 JAG1 DSC3 STK11 TNFRSF11A PARP2 NPY CRHR1 AGTR1 ANXA2 MYLIP TLR5 EDN1 EED ELP1 SLC7A2 CHRM3 ARG1 LPO NDRG2 AGRN PYGB PLIN1 LY96 TRPA1 MSRA PDIA3 CDH17 PDLIM5 GSTM1 TRPV1 GAPDH LDHB ALAS2 PIAS1 PRL GLA RACGAP1 IKZF5 CR1 NMT1 FGF4 NPHS1 SFN DDAH2 UBAP1 ACTB IGF2 LAMP2 PRDX4 PRIM1 RAMP3 ADRB2 IL6ST P2RY6 PDK4 PI4KA LBP NOTCH3 AAAS SCO2 MYOG NPPA HYCC1 RPS6 CAST RAD21 TCAP CYGB CHM KLK1 CREB3 KCNN4 MAS1 LIF DCD HCLS1 PPA1 MRPL49 MAPK9 NDUFB5 CIP2A PROM1 NFE2 FLNC IRF3 KLF6 EIF2S1 MT-ND2 ACO2 PGK1 HSPB6 SLC5A2 MYEF2 NFKBIA MKS1 RANBP2 NTF3 NOX1 HRAS EPHB2 USP9X NPPC MAFG CCS ANXA5 GRK5 IL1R1 FOS PSMB1 TRAT1 CAV3 AIF1 TUBB2B MT4 ATG12 YME1L1 RAD17 ACOT11 KDM5D NR3C2 SPHK1 CAPN1 SOD3 TIPARP ITGA2 PLA2G2A SLC37A4 FGF5 SERPINH1 EIF2A TRG ERBB2 TMEM54 SHC3 OGDH PDK1 IRS2 RAB7B PDK2 UTS2 GAA TACR1 TWF1 KLF3 ADH1A PAG1 RELA HBEGF MYL7 DDX6 TAS2R13 MKI67 PRKCG FGF17 GLMN LRPAP1 NECAB1 ESCO2 TFAM MSN MYBL2 VAMP8 HOXB1 TGFA PDF PSMD4 LCN2 FGFR2 SCN5A ALB CACYBP AMBP PROCR PLD2 CHGA MTPN SRF CD1A CYB5A FGF23 B2M NES ALPP PTGS1 IL15 ATG10 SP2 GOLPH3 GJA5 HSF1 GNAT1 CYP2C9 PABPC4 PTAFR MYD88 SLC6A8 ALPI AMOT ACADL JAK1 BBC3 SLC25A5 KCNJ11 ATP2A2 CIC CRIPTO3 FADD TCF7L2 HK1 KCNJ12 ILK SLC38A2 APAF1 FUS HES1 AURKAIP1 FGF11 LEPR BECN1 AMY1A PARP3 HDAC6 UCN H2AC25 FADS2 PDC CRYAB CLU SMARCA4 ACTC1 DBH GGTLC3 UQCRC2 YWHAZ AHCY RING1 ATP2A1 VDAC3 MAP3K5 ENG MAPRE1 EHHADH CXCR4 IL1B EGR1 F2R PSIP1 PICALM MPO BBS9 GUSB PDHA1 ZBTB16 FGF12 NR4A3 ITGB2 JAK3 TRIM72 MAF HERPUD1 ATF3 SLC23A2 SLC7A10 HDAC1 GRB14 TSPAN5 CYCS CES1 MAP2K7 APOL1 CALCR BTG2 MAP3K7 NLK EIF2AK4 IL17B PTCH1 YES1 PRKG1 HSPB2 PI3 TLR1 KCNJ8 PTGDS GSTA2 ESRRB RCAN3 SIRT7 CAMP NOL3 TNKS2 RPS21 HDAC3 PAGE1 RAMP2 ITGAL PPP1R13L RNF146 GSTA4 PLCB1 HCAR3 MB PQBP1 CDK20 HPRT1 DPF2 COL4A4 KDM1A MYL9 RB1 MT-CO2 SERPINC1 MDH2 RXRA LIG3 MSRB2 PHEX CD4 UGT1A1 SOCS1 MYC MRPL13 FLVCR2 SOD1 API5 TFPI JTB PPP1R12C SENP6 PF4V1 SDC4 ACTA2 KCNJ5 PTPRN CCR2 CST3 IL1RAPL2 GSTCD ITGAX NCOA2 PIM1 ANGPT1 SEMA6C ITGAM HTR3A PIP5K1A MET CD40LG EEF2 REN SLC40A1 OSM CYP11B1 IL18BP MTHFR NSFL1C GGT1 SERPIND1 MAPK3 SPG7 AIFM1 PRKAG3 PDP1 APP REM1 VTN MAOB GPER1 DCC TOMM40 SHC1 PHKA1 MKNK1 PIK3C3 ALLC ABCB7 PTGER3 NCF1 COX6B1 ATG16L1 PRKDC ATF6 PPBP TRAF6 MYH14 ADAMTS1 THRA ACACA ACSS2 IKBKB EXTL3 SERPINA2 ACACB ROCK2 FABP4 SLC2A4 IGBP1 GLO1 ATP5F1D FOXG1 SMPDL3A CNBP RPS6KA5 ERCC1 FGF19 BACH1 SIRT2 PRKCD TNNT2 STK10 MTF1 AGFG1 IL18R1 COL1A1 GABARAP MIP CA3 TRAF3 FCER1A HSPE1 DAG1 CKM INS IHH SHMT1 DYRK3 ALCAM ME1 VWF HNF1A ELN NEFL STS DMD KCNB1 ATP5ME GLRX3 ERG RALBP1 SP3 IL1A ERN1 PPP1R12A CAPG SCN4B NTN1 NR1H3 HBA1 SLC25A31 MPI MAFF OXSR1 ROBO3 PPEF1 IRF1 TYK2 RNF111 CD27 JUNB AVP CYP11B2 TXNRD2 HSD17B6 CTH DLG1 ITPR2 IGF1 RET ADK NPR2 INTU PDAP1 TAT CTSL CYP2B6 SLC39A1 IZUMO1 ZNF667 STK39 TGM2 TXN2 TH COX4I1 NDUFA12 ACE CXCL2 UNG PTPA RAB40C HRH3 BRD2 KCNJ4 PFKL FAM110A ATG3 FABP1 ACADM USF2 MAP4K5 ENO2 S100A12 DNM2 CTSD PTPN6 AKAP13 FURIN TAC1 PFKFB3 TXNRD1 GORASP1 ALAD PECAM1 PLA2G1B PRDX5 GCG CYP1A2 POU2F2 GLP1R PAOX LY86 HMGCR KLK15 DST FGF14 SEC14L2 CAPN3 CDK6 ADCY5 CYP1A1 CEBPA C4BPB BDH1 SP6 MAPKAP1 BRCC3 MAP6 CDK9 SERPINA5 HSPA5 EGFR VDAC1 SLC1A5 CASP12 IL4 PLD1 PKLR TPI1 SPP1 CFB MT-ND1 NKAP HOXC4 TTR ALS2 CP CRP AKT1S1 RUNX1T1 FOXO4 NFATC3 IL33 MYOZ2 P4HB PTPRC CDKAL1 SQSTM1 PAK1 CBS SLC6A2 FGF9 TIGD7 ADORA1 MTNR1A CASQ1 NGFR DYNC1H1 TNF PLG DHFR ANGPTL2 TIMP1 CCN1 QDPR ABCC1 S100A8 DAO GRP SSRP1 OGT GLUL TLR4 ALDH2 PRKAB1 SLC9A1 GADD45B PLAT GOT1 CCL26 KCNJ3 ITIH4 PARP4 RRAD S100A6 FTH1 FOXP4 TEK BAK1 EGR3 LYVE1 MAPK11 TRAF4 PC DFFA AKR1C3 CYC1 BCL2A1 PTGER4 NFATC4 NOX3 PDCD6IP CACUL1 PIK3CA SLC30A1 NAT2 S100A9 ATIC EFNB1 PBK MARK2 FGFR1 ABHD5 LTF CDK4 VASP SHH TRPC6 ACOX1 SRSF2 AIFM3 CD63 ADRB1 HSF2 TRPM2 PRKCE SRPRA POLM COG2 UCP1 E2F1 IFIH1 CAT G0S2 BEST1 TST CCL11 CFAP20 XRCC1 NDUFA5 SRC TLR6 SLC22A1 PCSK9 HLA-F SQLE SCARF1 TP53 F7 PAFAH1B1 NKRF MYOD1 BAX GNAQ CCR5 MARK1 SERPINE2 OPN1LW UBASH3B DCXR TLX2 CTNNB1 MYL4 APPL1 PRKAG2 INHBE FGF22 GHR TRH HSPA2 HTR2A TLR7 PASD1 PLA2G7 FASLG ARHGEF7 PROKR1 KLHL22 DVL1 TP53BP1 MAP1LC3A TSPO FGB AKT2 POLDIP2 DNTT PRKAA2 OXCT1 SKIL SYTL1 PEMT SCARB1 OXTR CASP7 PTEN B3GAT1 CDO1 DIRAS3 CAMK2G ZBP1 PRF1 CPM PDE5A NPHS2 GUCY1A1 CAPN2 SMAD2 MSX1 PDCD1 ITGB3 DYRK1A ESAM PGAM2 SLC25A19 PKP2 TNFSF10 FGF21 TRA HSD17B4 TPM1 CYP1B1 PALD1 MMP14 NOXA1 IL13 ERCC6 FGF16 AHR PRKN RALGDS CARD11 KAT7 CADM1 GJB1 LMNB1 FGF7 NBL1 SERPINA4 MUC1 GRIN1 KDM4A GLUD1 EEF1A1 DMPK TSG101 MFN2 CFL2 BMP2 PLEK CEBPB FGF18 REPS1 CBY1 CAMKK2 BATF FLT4 FOXO1 HRH1 NR1I2 FOXO3 ACTA1 FSTL1 FEZF2 PXN PRKCH GPX3 CDK16 COL14A1 IRF6 LDB3 NR3C1 HOXA1 GOT2 INPPL1 GZMK MAFK RDX ACVR1C INSR FOXO6 CYP27B1 CASQ2 IMMT UGCG NOS3 NDUFAB1 IRS1 RASSF1 PIN1 LDHC PIP4K2B NQO2 ZMIZ1 PTPN1 POU2F3 CYP3A5 GUCY1A2 PRDX6 RRM1 CKB MYLK NT5C2 PARP16 HAO1 MAPK7 ATXN1 LCLAT1 HSP90AA1 TIMP4 ANGPTL4 SRY DUSP4 TICAM1 PPARD CHPT1 NFE2L1 SCN1A IKBKG SULT2A1 IL2 GYPA MAPK6 SAG NOXO1 STK38L GCDH TNC XBP1 FES KCNA2 LAMB1 SLC6A7 S100A4 CSK IL2RA BDNF CYLD CSNK2A1 TGFBR1 GSTZ1 NAMPT MYBPC1 MAK PHB1 MAX TNNI1 BRCA2 CCN4 LRP2 EPRS1 CDC37 TNNI3K MPST SCD UCN3 SSR1 BMF APOB TRIM63 FAAH LRP1 MVP CXCL1 MME FOSB HMGB1 SCN2A SGK1 BSG HSPA1A ACVR1B LEP POLA1 PON1 ADCY1 KCNIP2 CD38 MMP2 MYL2 CCN2 RAMP1 KLK5 ASPH COQ7 FSD1 LOX CCND2 BIRC6 ADIPOQ PPP2CA KLF2 KCNH2 ERBB4 NANOG BDKRB1 FXYD4 TTN WNT11 TIMP2 IL17A WFDC2 PTGFR RNF7 LCK CCR1 SELP CRH MUTYH LFNG POR NDUFS3 THBD CTSG APOA1 FABP3 SERPINA6 AKR1B1 RGS6 MFN1 KPNA2 CHERP DES STYK1 ING1 FLT1 RTRAF PIK3R1 STAT5A NDUFV1 HIF1AN HSD11B2 NCOA1 FBN1 F10 CARTPT IL6 MCL1 SEM1 PRKAR1A PTX3 HSP90B1 DUSP1 PNMT PPARG SOCS2 TGFB3 AKAP1 ATP5F1E PSME2 ARNT CSF1 PLA2G6 MAPKAPK2 MT2A EIF4G2 NCF2 TMEM132A RUNX2 IL11 IL1RN POLG2 RAC2 PDIA2 SLN ACOT1 XDH CTSS GZMA GAL3ST1 TUBA1B TERF1 NDUFB8 CNGB1 NFE2L2 CD59 BCL2 FTMT MLYCD SDHC TCEAL1 A2M CALCRL DNMT3B NOD2 NR4A1 ABCA4 DENR SPTLC1 CCNG1 TRPM7 TGFBR2 ADM2 SLC33A1 ZFP69B ADCY3 TUBB3 IBSP TPSAB1 SGCD DMBT1 MEF2A GJA1 DCT HSFY1 ATP7B ALOX5 GPD1 SLC6A4 PML HEY1 CALML6 VIPR1 MT-ND5

Column: Table_6.XLSX-Ventricular_wall_tension-Gene_Symbol
Genes (112): PRKAA2 ACE IGF1 PRKAR1A TTN KDR HBB HIF1A SCN5A MAPK3 GHSR LHX1 MB DPPA3 CRP RORC ADHFE1 HGF MMP9 AGT MYL2 NPPA PLCG1 INTU CAT CKB NEB PIK3CA ICAM1 IL6ST GCG ACSM3 FGF2 REG3A TPM1 NOX5 MYBPC3 FLT1 ATP2A3 VEGFA PDLIM5 PRKAR2A PLK4 RHOA FEV MYLK PRKCA HTR2A NHERF2 TNNI3 HLA-A PRL MYH6 CYCS MAPK6 AGTR1 BMPR2 NR3C2 ALB REN PRKAA1 KCNA5 TGFA GHR KNG1 MMP2 MAS1 PTH CDKN1A TGFB1 NOS2 ARCN1 NOS3 TNNT2 TIGD7 NOS1 HMOX1 GEN1 MYBPC1 TPR INS MAPK1 MAP3K7 NFKB1 PDF ELN NPPC COL1A1 MYL6B GHRL AKT1 MTOR SOD1 CYBB MYH7 MAPT SLC9A1 HESX1 ACTC1 EDN1 MYBPC2 PLN CAP1 NPPB THRB MAPK14 MYH14 THRA AFM SETD2 VCL HTR2B

Column: Table_6.XLSX-Coagulation-Gene_Symbol
Genes (1324): COL6A1 MFGE8 MAGEA4 CPLANE1 TENT5A RPS20 PSEN1 COLEC11 SALL4 NBEAL2 PNP ALG9 PF4 LYN NOMO2 HPN MBP NEU1 HDAC2 IKBKG TFPI2 CAPZA2 GATA2 IFNA8 ALDOB LPA IL7 CISD2 CD63 TAF1 ABCC6 F7 NOS2 F2RL1 DHFR RYR1 TP53 TNFSF12 DPM1 C4BPA PRMT2 GP6 SMARCC1 ITGAM GP2 MCFD2 IL4 FOXN1 DUOX2 ANKH CSN1S1 WASHC1 CD34 CCL8 CLCN7 STK11 COL3A1 CD5 DMTN LCAT DYSF HPS1 GAL3ST1 COL13A1 SEMG2 WASF3 SP1 GCDH SMAD1 HBD KL VWF BCL2L11 EXT2 TECTA KRIT1 SERPINA7 KLK11 ITGB4 LBR SERPINF2 ZFPM2 COL4A5 TCP1 MASTL G6PC1 COL11A2 CAV1 CCL3 PIK3CA XIAP CANT1 IRGM EDIL3 CNTNAP5 EHD2 GSTT1 KLK8 PTGS2 EHD3 PQBP1 F5 SRD5A3 NOMO1 DOLK THPO RS1 TNFRSF13B PTPN11 ANXA3 STAB2 RNASEH2C ADIPOQ IL6R NUP205 EXOC8 MAGEA11 PDE4A SH3PXD2B GPR161 ABCC12 GNAQ BPGM SNAP29 IHH PMM2 TTC19 C8A KAT6B FANCI ACTN1 BAX SLC1A2 PRKAR1A UROS ANXA6 PON2 EXT1 HADHA TCIRG1 SLC10A2 KLK4 F13A1 AMPD1 IFIH1 TNFRSF1A DCBLD1 SDHB S100A12 SCGB1A1 IL10RA MUC1 NAGLU FANCF PDIA2 NR1H4 IRF2 APLP2 GOLGA2 MAPK14 CRHR1 PDGFB MLH3 TLR2 F2RL2 FANCL PPIC MTRR LYRM7 MT-ND5 MARK2 RASA1 LIMK1 SCARA5 WDR73 MT-CYB RNASEH2B GNAS SERPINA1 COL1A2 CPB2 FBL ZFYVE9 ITGAE BMP6 COL5A2 BMS1 CDKN3 SOD1 MFAP5 CAPZA1 CTSB EHD1 MAP2K1 LIPC CLDN18 ACVRL1 MCF2L PTGS1 SDHA STT3B H3C14 MIF HLA-B UGT1A1 CYP1A1 COL16A1 RAF1 TRAPPC10 CR1 PLAU PEX3 ANXA5 GGCX HSPA4 CTPS1 INS HLA-DRB1 IL18 WRAP53 TLR7 CCM2 CLCF1 MMRN1 PGM1 CXCL10 MYL4 STT3A SERPING1 F13B EPRS1 BCHE WIPF1 CSF3 PTGFR CYP2A6 GSN F2RL3 AMPH SMAD3 SNX10 SCNN1A COQ2 TSHR PRKACG SAA1 CYP4F2 CYC1 PTDSS2 IL1RAP JMJD1C EDN1 MYT1 TIMP2 EWSR1 PIGW C1QBP CALCA TPMT IRF9 F2R DES FCER1G IL12A NFKBIE SERPINA5 KLK3 GP1BB IGF1 TLR8 RIPK4 SERPINB6 FKBP14 MPO LAMB2 STX11 P2RX4 MTR BCS1L SLC2A10 P2RX7 NF2 HS6ST3 CCT7 TERT F9 UGT8 ANXA8 CCR3 SMARCA4 CALR GPT ABCC2 NFKB1 FAM20A CHIT1 KEL SPARC PDGFRB ASGR2 HLA-DQA1 RIGI IL21 PTGER2 JAG1 AIP CPT2 P2RX3 MPI RAP1A COG6 BLOC1S3 HBG2 CNTNAP4 USP8 AEBP1 GFAP HS3ST5 SFTPB P2RX5 DOCK11 TLR9 ARHGDIA COL27A1 DDR1 STXBP5 KLK13 LIF SELP CTNNB1 MAGEA3 PROZ IRF5 HPS6 TBXA2R SLC17A5 NBEA KLK7 UQCC3 COG4 MT-ND4 REL TC2N NFE2L2 TDP1 BRINP3 HMGCR IL2 ANGPTL3 HEPH SCARB2 MT-CO1 PRKAR2B PTGIS SH2B3 F10 MTHFD1 LTA AGTR1 ITGB2 IFNA7 FANCE P2RX1 H3C13 EGFR GUSB CFHR2 SAMHD1 HABP2 TFPI ATP8A1 CD68 CLEC4M NPPA CYP2C9 CFHR3 CXCR1 CAPN5 ASGR1 VIM RAB5A PRTN3 C8B SELE F11 BEST1 CRLF1 MFN2 MYLK IL1R2 P2RX6 NOP10 MAN2A1 RPL29 H3C8 PAFAH1B1 RAB27A IDH2 LRP5 HSPA14 ATAT1 CLU WASF2 EPOR F2 LARS1 CFL2 DTNBP1 CD209 MMP3 TNS1 XYLT2 C1QC IL23R ITGAX MSH2 MAGEA8 RBPJ CYP26B1 H3C2 CSN2 COG7 EIF4ENIF1 TRIO MKKS COL25A1 SNX9 CFHR1 WASF1 PTCRA ZNF384 MAGEA2 FGG CRH CPXM1 PSMA1 TKT NPHS2 BRAF IL1RAPL2 ZFPM1 ALDH9A1 SERPINA3 BMPR1A KANK2 NDP PEX26 POT1 H3C12 TRUB1 F8A2 HIRA CD55 SLCO2A1 NFKBIB MT-ND6 MT-CO3 TYR COL2A1 IRF1 XK LRRFIP2 CFD ADAMTSL1 ENTPD1 CD79A TSPAN32 LRP1 CLEC3B WHAMM NBPF14 ZNF469 SOS1 REN BTBD9 MPIG6B IBSP GMDS TBXAS1 VKORC1 HSPA6 MAGEA1 CYP2D6 CD40LG AZU1 CYCS MATN3 HBA1 LRPAP1 HGFAC CD207 NPHS1 CCL2 THBS1 PALB2 GALK1 GP9 SERPINB2 VPS13A NOMO3 RTEL1 PDCD10 GALNT3 SERPINE2 MMP7 CD177 CACNA1S RECK PRKAR1B C2 FGB PLSCR2 ALG12 IL12RB2 TNF H3C7 C1QA ALB TGFBR3 CD52 EDN2 FLNA RBM8A PRDM5 POU2F3 COL1A1 SELL GRIN2A COL17A1 IDH1 TRMU HSPA1A PCCA SH2B2 SERPIND1 PRRG2 GSTP1 CRP KIF1B HDAC1 PRKG1 LST1 NQO1 H3C11 SLC35A1 DOCK9 CD8A RPS19 NLRC4 ACTG2 NHP2 COL7A1 BRCA2 SLC39A8 ETS1 CAD PLAUR ADAR PTPN3 VAV2 AKAP10 DNM2 COL4A1 NOTCH1 ITGAV MYO9B CXCR2 ACE COL4A4 GBA1 FGD1 PLG TAT ENPP1 CRHR2 CETP ADORA2A SLC26A5 RET TYRP1 RAD51B PDGFC TGOLN2 BMPR2 GATA6 C1QB VHL MAGEA10 ZNF577 PARN TCOF1 ADAM17 COL4A6 CFI ANPEP CCR2 ABCC4 RARRES2 PRLR PRRG3 CFH MTHFR PDPN VPS33B PIK3C2A C7 FERMT3 IFNA16 SRSF1 MT-ND1 MS4A1 PDGFRA RNASE3 SERPINC1 ANTXR2 STIM1 SLX4 EPCAM ADH1C NDUFA2 PTEN FGA COL8A1 MAGEA6 APC CLEC12A ABCG5 HOXA11 PEX5 BAAT MB DOCK1 SCUBE1 KLKB1 PROC MAP2K2 IFNA5 TRAF2 AGGF1 SPN COL20A1 COL19A1 POMC IL2RA NAF1 CAPZB RIN2 TGFB1 LPAR3 COQ6 NFE2 PECAM1 F8A3 CD163 PRCP PTPRC IL6 VKORC1L1 ALOX12 A2M PSG2 FGF10 IGF2 GH1 ERMARD CALU VMA22 EPHB2 HGF PMS2 CARMIL1 SMARCB1 GALE LRP8 UQCRC2 KRT14 ARHGAP31 SLC26A2 ARMC5 UQCRQ H3C6 CBX5 ITGA2B IL5 FANCM IFNA4 GAS6 MYOD1 AVP BGLAP MASP1 RNASEH2A B2M PRSS2 IL17A TF TNNT2 H3-3A GNB3 HPS5 COL5A3 CCNE1 IDO1 C8G LEP UQCC2 PON1 PRKACB ETHE1 PLOD3 LNPK COL4A3 PEX14 C5 ESR1 TGFBR1 H3C3 PEX10 FAS SFTPC MST1 TCN2 FBN1 ITPR2 MAFG LGALS8 SERPINI2 TNFRSF1B APOH PIBF1 TSC1 ADH1B C3 MYH9 ANO6 SLC23A1 PDHA1 IRF3 A2ML1 F8 ENO2 COX5A AASS VEGFA PEX1 SLC6A4 SLC39A13 UBE2T FBLN1 RASA2 HPS4 GYPA MEN1 MKI67 CFB COL15A1 FTMT AVPR1A CFHR5 GLUD1 ABCB1 MGP HP S100A9 NOX1 FYN KLK15 SFTPA1 REG4 LCN2 DPAGT1 CLDN5 WFS1 STAT4 PMS1 GDF10 CYP19A1 PRL DPM2 C5AR1 PLA2G6 BRIP1 CPA6 CTC1 KRAS VTN SLC25A13 LTF ZNF408 C4BPB GBE1 PPBP WDTC1 DKC1 LDLR COG1 LHCGR MTAP CR2 MX1 WASHC3 NFKB2 S100B CANX KLK9 ALG3 NAT1 TREX1 TJP2 TRIP10 SLCO1B1 SERPINH1 ARSA ABCC1 COL18A1 TGFBR2 PHF10 ADA2 IL1R1 WASL SEC63 MVK ABCA1 AMBP ABCB4 CMIP ADAMTS2 SSR4 ABCB11 ATF4 CBY1 C3AR1 APOE APOB TTC7A PLOD2 PLAT MYH11 PRRG1 HMG20B CTLA4 KLK12 VPS13C PROCR COMT GP5 MAFF IL15 PLCE1 DDOST WIPF2 GFI1B STXBP2 DCLRE1B AKR1D1 PSAP CXADR BLOC1S6 LRP2 MAPK8 C6 PLEK SLC35A2 EFEMP2 PDGFD PEX16 ATG16L1 HMOX1 FASLG TIMP3 CD22 CD19 JAK2 EPHX2 PGR FERMT1 COL8A2 LBH DCBLD2 JMY ANXA2 CD4 KLK5 FLI1 VLDLR PEX19 TNFSF10 IL10 IFNB1 ITGA2 GATA4 IL1RN CCL4 TNFRSF13C ADRB2 TNXB IFNA17 COL14A1 MMP9 PROS1 MBL2 IFNG PEX6 PIK3CB ANXA4 RB1 COL6A3 UBE3B TET2 SMAD4 ETV6 PTGER3 F3 ELANE ANXA8L1 GLA MYO1E EPHX1 UNC13D ATP8B1 ELN CYP7B1 SEMG1 FZD4 PHF21A DDR2 NMT1 COG2 TLR3 HBE1 HBEGF MASP2 FCGR2C AKAP1 CYP4F11 H3C10 CYBB FN1 CSF2 RAD51C NES ASIC2 ALG2 MPV17 GAPDH MAFK ITGB3 PRKACA CXCL8 PSMB11 TFAP2A FANCB REG1A TGFB3 HNF4A MAN1B1 KNG1 ANGPT2 MGAT2 UCN IFNA6 ZFP90 B4GALT1 SDHAF2 PEPD RASGRP2 IFNAR1 NPC1 WT1 ADAMTS10 ICOS ABCB7 TIMP4 MAX ALPL HSPA1B ACP2 ALG6 GFM1 PDSS2 COL24A1 ORAI1 MAGEA2B MPL VMA12 DOCK6 CDC42 GREM1 ACP5 KLK1 CBS DSE COL9A2 VIPAS39 GBA2 ALG1 IFNA21 PLOD1 MTA3 COL22A1 HBA2 PTPN22 PTPRO PLCG2 DPYSL5 ANXA1 GNA12 CST3 COL10A1 P2RY12 HPSE H3C1 PTGES VCAN AFG2B ITGB6 OSM BDKRB2 ALG8 CDH1 NCKIPSD JPH3 KLLN MMP1 ZNF592 BIRC5 NKX2-1 ARVCF IL2RB TGM4 CSN3 GDF2 OCLN FANCC PEX2 CD46 ASPH COL11A1 IL13 PLA2G4A ST14 COL9A1 ACD STIM2 NOTCH3 ANKRD26 G6PD S1PR3 PRKCSH KLK14 EPHA2 TREM1 HBB COL23A1 BRCC3 GATA3 CD59 RAC1 OXA1L BGN PC RPGR TSPAN12 IGFBP7 ALOX15 ERCC4 ACTB TOP1MT PKLR FANCD2 CASP3 HPS3 HRAS MYD88 H3-3B SERPINE1 PEX12 ARHGEF2 PEX11B CCL5 ENTREP3 PTHLH ACACA NCK1 IL1A CXCL12 SERPINB12 NRP1 FDFT1 ITPK1 RCOR1 AKT1 F8A1 KDM1A TSC2 CTSG NR3C1 TEK CAGE1 ABCG8 FH SH2B1 CKM IFNA2 CRHBP ALG11 RUNX1 PDE8B SNCA AFP CD81 MLH1 COL12A1 KLK10 C9 ATOH7 SULT1A3 AMACR TREML1 HSPA5 COQ8B XPR1 SYP COCH GGT1 RIT1 IKZF1 RHBDF2 CSNK2A2 EGF PGRMC2 GAR1 TRUB2 SMAD7 STAT3 ENPP4 PAPSS2 TGFB2 MT-CO2 NUP107 VSIG4 NF1 OPN1LW PLSCR1 NUP93 PHYH MAGEA9 HPGD SDHD EPAS1 EMP2 COL4A2 FOXA2 PRKCD C1D FAH ACTR1A C1R LYST LZTR1 SELPLG MMUT APOA1 CD36 PRF1 ABCC3 FAP RFT1 MTX1 SATB2 NRP2 IGFBP3 PRRG4 SMUG1 DNTT PSMB7 H3C15 KLK6 ALG13 GP1BA P4HB MPDU1 FANCA VPS13D CYP2A13 THBD HSPD1 PCCB ADAMTS13 SPP1 IFNA10 NLRP3 MSH6 PLA2G2A BLOC1S5 ZNF77 IL10RB HLA-DPB1 NFIX TTF2 HSPA1L LMAN1 NRAS GATA5 C4A GALT IL4R HSD3B7 H3C4 TSPAN8 MMP12 CIB1 MMP8 FANCG CPXM2 IL1B SLC35C1 CNTNAP3B APOA2 CNTNAP2 DMD TMEM127 ENG ATRX PLEC BDKRB1 FKBP10 F12 CCL11 ACTA2 TNFAIP3 PABPC4 STX2 GRB2 EOGT EPO PDE11A NOD2 CP PEX13 HSD11B1 HLA-G MAPK1 AP3B1 RBSN FGF23 HMGB1 C4B DOCK8 COG5 TINF2 KIT NOS3 MAPK3 COG8 UFD1 CYP2C19 CHGA IVD TTR COL9A3 TMSB4X ATP7A ITGA3 MMP2 SDHC C1S ABO TBX1 SHH RPA4 ANKS1B PGRMC1 SLC20A2 HBG1 CNTNAP1 COL6A2 USB1 MEFV CD14 AK3 COL5A1 CHST14 DPM3 GATA1 ICAM3 IFNA14 UQCRB XYLT1 FGF2 WAS GNA11 TUBB1 SERPINA10 DLL4 IFNA13 PRKAR2A IL4I1 APP ACTR2 KDR SOS2 AMH ARFGEF2 PTH1R SERPINB8 KRT5 NAT2 COL21A1 HCCS TLR4 LRBA CNTNAP3 GIP HRG IFNA1 KLK2 TNFSF11 P2RX2 NQO2 NFKBIA NPPB SH2D1A VPS45
